Paper: PMC2018703
Source: Rummagene, which extracts columns of genes from supplementary tables. Genes are given as human symbols even where the study used another organism, and not in the table's order.

Column: 1471-2172-8-18.nxml--Cytokine; 1471-2172-8-18.nxml--Gene
Caption: TaqMan assay on an ABI Prism 7700. Primers and probes are listed in Table **3**  Primer and probes used for real-time RT-PCRActIL-2IL-3IL-4IL-5IL-13IFNγGM-CSF
Genes (5): IL13, IL2, IL3, IL4, IL5
